Paper: PMC8847993
Gene lists read by software from the paper's tables and supplementary files (Rummagene). Names were converted to human gene symbols, whatever the organism studied; row order is not kept.

Column: MOL2-16-860-s001.xlsx-shRNA_clone_IDs_and_fold-change-Unnamed_0
Caption: identified gene list and their corresponding pathway enrichment analysis are shown in Data Set **S1**  Data Set S1 Supplementary Material  Click here for additional data file
Genes (87): ABL2, ACVR2B, ALPK2, ATR, BMX, BRAF, BTK, BUB1, BUB1B, CAMK4, CAMKV, CDC42BPB, CDC42BPG, CDC7, CDK10, CDK12, CDK17, CDK2, CDK4, CDK6, CDKL3, CDKL4, CHEK1, CLK2, CSNK1A1, CSNK1G2, CSNK1G3, DCLK1, EIF2AK1, EPHB2, EPHB3, FGFR1, FGFR3, FLT1, FLT4, FRK, IKBKG, ILK, JAK2, KALRN, LMTK2, MAP3K11, MAP3K20, MAPK9, NTRK3, PAK6, PDK1, PDPK1, PIM1, PKMYT1, PLK1, PLK3, PRKAR1B, PRKAR2A, PRKCA, PRKCB, PRKCZ, PRKD2, PRKD3, PRKX, PTK7, RIPK4, RPS6KA2, RPS6KA3, RPS6KA4, RPS6KA5, SCYL1, SGK2, SIK2, SIK3, SRPK3, STK11, STK17B, STK24, STK25, SYK, TEK, TESK1, TGFBR2, TNIK, TSSK1B, TSSK6, TTBK1, TTK, TYRO3, WEE1, ZAP70
